Paper: PMC6549574
Gene lists read by software from the paper's tables and supplementary files (Rummagene). Names were converted to human gene symbols, whatever the organism studied; row order is not kept.

Column: MCS003731Bon.nxml--Gene
Caption: have identified loci potentially affecting drug levels or activity, with unclear clinical significance (see **Table 4**)  Ticagrelor—variantsSLCO1B1CYP3A43UGT2B7CYP3A4PEAR1
Genes (5): CYP3A4, CYP3A43, PEAR1, SLCO1B1, UGT2B7
